Paper: PMC7704334
Gene lists read by software from the paper's tables and supplementary files (Rummagene). Names were converted to human gene symbols, whatever the organism studied; row order is not kept.

Column: mmc1.docx-0-Genes
Caption: Supplementary data 1
Genes (11): CCL14 CCL5 CX3CL1 CXCL1 CXCL10 CXCL11 CXCL16 CXCL3 GAPDH IL6 TNF
